Paper: PMC8278480
Source: Rummagene, which extracts columns of genes from supplementary tables. Genes are given as human symbols even where the study used another organism, and not in the table's order.

Column: fcell-09-672098.nxml--Factor
Caption: 60°C. The primers were synthesized by TIB Molbiol (Berlin, Germany) and are listed in **Table 2**  List of all the primers’ sequences used in the quantitative PCR. All the sequences are listed in the 5′-3′-direction18SACTBBCL9CCND1CDH1CTNNA1CTNNB1FAK1/PTK2FN1ITGB1JUNLAMA3MYCNFATC2PXNTBPTLN1TUBBVCL
Genes (17): CTNNB1 BCL9 MYC FN1 TBP ITGB1 TLN1 NFATC2 CCND1 VCL LAMA3 TUBB ACTB CTNNA1 PXN CDH1 JUN
